Paper: PMC4620046
Source: Rummagene, which extracts columns of genes from supplementary tables. Genes are given as human symbols even where the study used another organism, and not in the table's order.

Column: supp_kfv171_toxsci-15-0319-File008.xlsx-IVIVE_Input_Css_OED_Output-Target
Caption: Supplementary Data
Genes (156): ACHE, ADORA1, ADORA2A, ADRA2A, ADRA2C, ADRB1, ADRB2, ADRB3, AGTR1, AHR, AKT1, AR, ATAD5, ATF6, AVPR1A, BACE1, BCHE, CASP1, CASP3, CASP5, CCL2, CCL26, CD38, CD40, CD69, CEBPB, CHRM1, CHRM2, CHRM3, CHRM4, CHRM5, CHRNA2, COL3A1, CREB3, CSF1, CXCL10, CXCL8, CXCL9, CYP19A1, CYP1A1, CYP1A2, CYP24A1, CYP2A6, CYP2B6, CYP2C18, CYP2C19, CYP2C9, CYP2D6, CYP2J2, CYP3A4, CYP4F12, DRD1, DRD2, DRD4, DUSP3, EDNRA, EDNRB, EGFR, EGR1, ELANE, EPHA1, ESR1, ESR2, F3, FLT4, FOXA2, GABRA1, GSK3B, HIF1A, HLA-DRA, HRH1, HSF1, HTR2A, HTR2C, HTR3A, HTR5A, HTR6, HTR7, ICAM1, IL1A, IL6, KDR, LDLR, LTB4R, MMP1, MMP13, MMP2, MMP3, MMP9, MTF1, MYC, NFE2L2, NFIA, NFKB1, NPY, NPY1R, NPY2R, NR1H2, NR1H3, NR1H4, NR1I2, NR1I3, NR3C1, NR4A2, NTSR1, OPRD1, OPRL1, OPRM1, PAX6, PDE4A, PGR, PIK3CA, PLAT, PLAU, PLAUR, POU2F1, PPARA, PPARD, PPARG, PTEN, PTGER2, PTPN12, PTPN6, PTPRC, PTPRM, RARA, RARG, RXRA, RXRB, SAA1, SELE, SELP, SERPINE1, SIRT1, SLC29A1, SLC6A2, SLC6A3, SLC6A4, SMAD1, SOX1, SP1, SREBF1, TACR2, TBXA2R, TGFB1, THBD, THRA, TIMP1, TIMP2, TNF, TP53, TSPO, USF1, VCAM1, VDR, XBP1
